Paper: PMC5940996
Gene lists read by software from the paper's tables and supplementary files (Rummagene). Names were converted to human gene symbols, whatever the organism studied; row order is not kept.

Column: main.nxml--Gene
Caption: different. Bröer (2008) summarized the amino acids transporters in the apical and basolateral membrane (**Table 1**)  Part of the amino acid transport system in mammalian intestinal epithelial cellsSLC1A5SLC6A19SLC6A14SLC3A1/SLC7A9SLC6A20SLC3A2/SLC7A8SLC36A1SLC16A10SLC1A1SLC3A2/SLC7A7SLC3A2/SLC7A6SLC38A2SLC3A2/SLC7A11SLC7A1
Genes (9): SLC16A10, SLC1A1, SLC1A5, SLC36A1, SLC38A2, SLC6A14, SLC6A19, SLC6A20, SLC7A1
